Paper: PMC9525058
Source: Rummagene, which extracts columns of genes from supplementary tables. Genes are given as human symbols even where the study used another organism, and not in the table's order.

Column: elife-78587-supp2.xls-version_final-Gene_Name
Caption: analysed using bisulfite pyrosequencing (CpG positions are illustrated in Figure 3 and detailed in **Supplementary file 2**)  Bisulphite pyrosequencing primer, sequences, and CpG location
Genes (7): BCL2L10, HOXB2, MYH1, PCDHB15, PCDHB16, RAC3, SOCS3

Column: elife-78587-supp2.xls-version_1-Gene_Name
Caption: analysed using bisulfite pyrosequencing (CpG positions are illustrated in Figure 3 and detailed in **Supplementary file 2**)  Bisulphite pyrosequencing primer, sequences, and CpG location
Genes (7): BCL2L10, CHST2, HOXB2, MYH1, PCDHB16, RAC3, SOCS3

Column: elife-78587-supp2.xls-version_1-Ensembl_Gene_ID
Caption: analysed using bisulfite pyrosequencing (CpG positions are illustrated in Figure 3 and detailed in **Supplementary file 2**)  Bisulphite pyrosequencing primer, sequences, and CpG location
Genes (6): BCL2L10, CHST2, HOXB2, MYH1, PCDHB15, SOCS3
